Source: Rummagene, which extracts columns of genes from supplementary tables. Genes are given as human symbols even where the study used another organism, and not in the table's order.

Genes (15): TNC NFE2L2 SETD2 ECT2 KRAS TP53 CDH2 CCN1 MMP1 SULF1 SPP1 SFTPA2 SERPINA1 MET BRAF
Column: 12931_2025_Article_3294.nxml-Table_2-Unnamed_0

Paper: PMC12225223
